Paper: PMC4260178
Source: Rummagene, which extracts columns of genes from supplementary tables. Genes are given as human symbols even where the study used another organism, and not in the table's order.

Column: 12951_2014_Article_48.nxml--Unnamed_0
Caption: NP exposure in the presence of TLR4 over-expression. The genes up-regulated by greater than **1**  Induction of gene mRNA expression in HepG2 cells transfected with TLR4 expression vectorsABL1APEX1ATMATRBRCA1CHEK2CIDEAGADD45AGMLIP6K3MAPK6MBD4BTG2RAD18RAD21SMC1APNKP
Genes (11): ABL1 ATR BRCA1 BTG2 CHEK2 CIDEA GML MAPK6 PNKP RAD18 RAD21
